Paper: PMC11811422
Source: Rummagene, which extracts columns of genes from supplementary tables. Genes are given as human symbols even where the study used another organism, and not in the table's order.

Column: 41598_2025_87669_MOESM11_ESM.xlsx-adjusted_p_values_with_signific-Kruskal-Wallis_Test_Results_with_FDR_Correction
Genes (50): F2R, KNG1, FGA, PIK3CA, ITGB2, CPB2, ITGB1, PROC, THBD, RAP1B, RHOA, GNAI1, MBL2, FYN, C3, FGG, MAPK3, GNAI3, C1R, PRKACA, ITGB3, SERPINE1, FGB, ITGAM, PIK3R1, PLCG2, SRC, PIK3R2, SERPINC1, CD59, ACTB, PLG, F10, CFB, SYK, ITGA2B, SERPING1, F3, MAPK1, GNAQ, AKT1, GNAI2, VWF, LYN, GP1BA, A2M, SERPIND1, PIK3CB, ITGA2, C8A
